Paper: PMC9035872 (part 2 of 4)
Gene lists read by software from the paper's tables and supplementary files (Rummagene). Names were converted to human gene symbols, whatever the organism studied; row order is not kept.

Column: DataSheet_2.xlsx-MET_v_PRI-MET_vs_PRI_all_geneset_comparison
Caption: compared groups and the p-values adjusted for multiple testing using the Benjamini–Hochberg method (36). **Supplementary Data Sheet 2**  Click here for additional data file
Genes (726): AAMP, ABI3BP, ACHE, ACTG2, ACVR1, ACVR1C, ACVRL1, ADAM15, ADAM17, ADAM28, ADAM8, ADAM9, ADAMTS1, ADAMTS12, ADAMTS8, ADAP1, ADGRA2, ADGRB1, ADGRB3, ADGRG1, ADM2, ADRA2B, AEBP1, AGGF1, AGR2, AGRN, AGT, AHNAK, AKAP12, AKT1, AKT2, AKT3, ALB, ALDOA, ALOX5, AMH, ANG, ANGPT1, ANGPT2, ANGPTL2, ANGPTL4, ANPEP, AP1M2, APC, APOD, APOE, AQP1, ARAP2, AREG, ARHGAP32, ARHGDIB, ASPN, ATP5IF1, B3GNT3, BAD, BAG2, BCAS1, BGN, BICC1, BMP4, BMP5, BMP7, BMPER, BMPR1A, BMPR1B, BMPR2, BNC2, BRMS1, BTG1, C1S, C3, C3AR1, CALCRL, CALD1, CAMK2A, CAMK2B, CAMK2D, CAMP, CASP8, CAV1, CAVIN1, CBLC, CCBE1, CCDC80, CCL11, CCL21, CCL5, CCL8, CCR2, CCR3, CD163, CD24, CD2AP, CD34, CD36, CD44, CD46, CD82, CDC42, CDC50B, CDH1, CDH11, CDH13, CDH2, CDK14, CDKN1A, CDKN2A, CDS1, CEACAM1, CEACAM5, CEACAM6, CEP170, CEP295, CFP, CGN, CHAD, CHD4, CHI3L1, CHP1, CHP2, CHRDL1, CHRNA7, CIB1, CKMT1A, CLDN1, CLDN3, CLDN4, CLDN7, CLEC2B, CLEC3B, CLIC4, CLU, CMA1, CNN1, CNOT10, COG7, COL18A1, COL1A1, COL1A2, COL3A1, COL4A1, COL4A2, COL4A6, COL5A1, COL5A2, COL6A1, COL6A2, COL6A3, COL7A1, COMP, CREBBP, CRIP2, CRIPTO, CRISPLD2, CSF2RB, CSPG4, CST7, CTNNB1, CTNND1, CTSG, CTSH, CTSK, CTSL, CUL1, CX3CL1, CXADR, CXCL10, CXCL11, CXCL12, CXCL13, CXCL17, CXCL8, CXCR2, CXCR3, CXCR4, CYB561, CYBB, CYP1B1, DAG1, DCC, DCN, DDR2, DDX50, DENND5A, DENR, DESI1, DHX16, DICER1, DLC1, DLG1, DLL4, DPT, DPYSL3, DSC2, DST, ECM1, ECM2, ECSCR, EDC3, EDN1, EGF, EGFL7, EGFR, EGLN2, EGLN3, EIF2AK3, EIF4E2, EIF4EBP1, ELF3, ELK3, ELOB, ELOC, EMCN, EMILIN1, EMILIN3, EMP3, ENO1, ENO2, ENO3, ENPEP, ENPP2, EP300, EPAS1, EPCAM, EPHA1, EPHA2, EPHB1, EPHB3, EPHB4, EPN3, EPS8L1, ERBB2, ERBB3, ERBIN, EREG, ERMP1, ESRP1, ETV4, EVI2A, EVPL, F11R, F3, FAM174B, FAP, FASLG, FBLN1, FBLN5, FBN1, FBN2, FBP1, FERMT2, FGF18, FGF2, FGF9, FGFR1, FGFR2, FGFR3, FGFR4, FGL2, FHL1, FLI1, FLT1, FLT4, FMOD, FN1, FNDC3A, FOXC2, FOXO4, FRAS1, FREM1, FREM2, FST, FSTL1, FUT3, FXYD6, GALNT7, GATA4, GDF15, GDF6, GIMAP4, GIMAP6, GJA5, GLYR1, GPI, GPX1, GREM1, GRHL2, GSN, GTF2I, GZMK, HAPLN1, HAS1, HDAC3, HDAC5, HDHD3, HEG1, HGF, HIF1A, HIPK1, HIPK2, HK2, HK3, HKDC1, HLA-DPB1, HOXA5, HOXA7, HOXB13, HOXB3, HPSE, HRAS, HSD17B12, HSP90B1, HSPB1, HSPG2, HUNK, IBSP, ICAM1, ID1, ID2, ID4, IFNG, IGF1, IGFBP4, IGFBP7, IL10RA, IL11, IL13RA2, IL15, IL18, IL1A, IL1B, IL1RN, IL33R, IL6, ILK, INHBA, INHBE, IRF6, ISL1, ISLR, ITGA1, ITGA11, ITGA2, ITGA3, ITGA5, ITGA6, ITGA7, ITGA8, ITGA9, ITGAM, ITGB1, ITGB1BP1, ITGB2, ITGB3, ITGB4, ITGB7, ITGB8, ITM2A, JAG1, JAM2, JAM3, JCAD, JUN, KCNJ8, KDM1A, KDR, KISS1, KLK3, KRAS, KRT1, KRT14, KRT19, KRT7, LAD1, LAMA1, LAMA3, LAMA4, LAMA5, LAMB3, LAMC1, LAMC2, LEFTY1, LGALS1, LHFPL6, LIFR, LLGL2, LOX, LOXL2, LRG1, LTBP4, LUM, LY96, MAF, MAP2K1, MAP2K2, MAP2K4, MAP3K7, MAPK1, MAPK3, MAPKAPK3, MCAM, MED1, MED23, MEOX2, MET, MFAP4, MGAT5, MGP, MISP, MMP1, MMP10, MMP12, MMP13, MMP14, MMP17, MMP2, MMP24, MMP3, MMP9, MMRN2, MPDZ, MRC1, MS4A4A, MS4A6A, MTA1, MTBP, MTDH, MTMR14, MUC1, MYC, MYCL, MYH11, MYLK, MYO1D, MYO5C, NAA15, NAP1L3, NDNF, NDP, NDRG1, NF1, NF2, NFAT5, NFATC2, NFKB1, NID2, NME1, NME4, NOS2, NOS3, NOTCH1, NOX5, NPR1, NR3C1, NR4A1, NR4A3, NRCAM, NRP1, NRP2, NRXN1, NTRK1, NUCLEOLIN, OAS1, OCLN, OGN, OLFML2B, OVOL2, P3H1, P3H2, PALM2AKAP2, PCOLCE, PDCD10, PDCL3, PDGFA, PDGFC, PDGFRB, PDK1, PDPN, PEBP4, PECAM1, PFKFB1, PFKFB4, PGK1, PIK3CA, PIK3CD, PIK3CG, PIK3R1, PIK3R2, PIK3R5, PIK3R6, PITX2, PKM, PKN1, PKNOX1, PLA2G10, PLA2G2A, PLA2G2D, PLA2G3, PLAU, PLAUR, PLCG1, PLCG2, PLEKHO1, PLS1, PLXDC1, PLXNC1, PLXND1, PMP22, PNPLA6, POPDC3, POSTN, PPFIBP2, PPL, PPP1R16B, PPP2CB, PPP2R1A, PPP3R1, PRELP, PRF1, PRKCB, PRKCZ, PROK2, PROM1, PRPF38A, PRR15L, PRSS22, PRSS8, PTEN, PTGDS, PTGIS, PTGS2, PTK2, PTK2B, PTPRB, PTPRC, PTPRM, PTTG1, PTX3, PXDN, PYCARD, QKI, RAB25, RAC1, RAC2, RAF1, RAMP1, RAMP2, RB1, RBL1, RBL2, RBM47, RBPJ, RBX1, RELN, RGCC, RHOA, RNH1, ROBO4, ROCK1, ROCK2, RORA, RORB, RPS27A, RPS6KB1, RPS6KB2, RRAS, RTN4, RUNX1, RUNX1T1, S100A14, S100A7, S1PR1, SACS, SAMSN1, SAP130, SCG2, SCNN1A, SDC4, SELE, SEMA3E, SERINC5, SERPINA1, SERPINE1, SERPINF1, SERPING1, SERPINH1, SET, SETD2, SFRP2, SH2B3, SH2D3A, SH3YL1, SHB, SIRT1, SKP1, SLC12A6, SLC2A1, SLC35A3, SLC37A1, SLC44A4, SLIT2, SLPI, SMAD1, SMAD2, SMAD3, SMAD4, SMAD5, SMAD9, SMC3, SMOC1, SMURF1, SMURF2, SNAI1, SNAI2, SNAI3, SNRPF, SOD1, SORD, SOX2, SOX9, SP1, SPARC, SPARCL1, SPDEF, SPHK2, SPINK5, SPINT1, SPOCK3, SPP1, SRC, SRF, SRGN, SRPK2, SRPX2, SSTR2, ST14, STAB1, STAB2, STAT1, STAT3, SULF1, SV2B, SYK, SYNE1, TACSTD2, TAL1, TBX1, TBXA2R, TCF20, TCF3, TEK, TF, TFDP1, TFPI2, TGFB1, TGFB2, TGFBI, TGFBR2, THBS1, THBS2, THBS4, THY1, TIE1, TIMP1, TIMP2, TIMP4, TJP3, TLK2, TLR4, TMC6, TMEM100, TMPRSS2, TMPRSS4, TNC, TNF, TNFRSF12A, TNFRSF1A, TNFSF10, TNFSF12, TNFSF13, TNN, TNS1, TNXB, TOM1L1, TPM2, TPSB2, TPSD1, TRIM39, TSPAN1, TWIST1, TWIST2, TXNIP, TYMP, UBA52, USP39, UTS2, VAMP8, VASH1, VAV2, VAV3, VCAM1, VCAN, VEGFA, VEGFB, VEGFC, VEZF1, VHL, VIM, VPS13A, VSIG4, VWA1, VWA2, WARS1, WIPF1, WNT5A, WNT5B, WWTR1, ZC3H12A, ZCCHC24, ZEB1, ZEB2, ZFPM2, ZFYVE16, ZFYVE9, ZKSCAN5, ZNF143

Column: DataSheet_2.xlsx-MET_v_PRI-MET_vs_PRI_cut-off_padj_0_05
Caption: compared groups and the p-values adjusted for multiple testing using the Benjamini–Hochberg method (36). **Supplementary Data Sheet 2**  Click here for additional data file
Genes (12): ANGPTL4, FLT1, FNDC3A, HOXA7, ILK, ITGA5, PTK2B, RHOA, SPHK2, TFPI2, TIMP1, VEGFA

Column: DataSheet_2.xlsx-MET_v_PRI--MET_vs_PRI-_all_geneset_comparison
Caption: compared groups and the p-values adjusted for multiple testing using the Benjamini–Hochberg method (36). **Supplementary Data Sheet 2**  Click here for additional data file
Genes (726): AAMP, ABI3BP, ACHE, ACTG2, ACVR1, ACVR1C, ACVRL1, ADAM15, ADAM17, ADAM28, ADAM8, ADAM9, ADAMTS1, ADAMTS12, ADAMTS8, ADAP1, ADGRA2, ADGRB1, ADGRB3, ADGRG1, ADM2, ADRA2B, AEBP1, AGGF1, AGK, AGR2, AGRN, AGT, AHNAK, AKAP12, AKT1, AKT2, AKT3, ALB, ALDOA, ALOX5, AMH, AMMECR1L, ANG, ANGPT1, ANGPT2, ANGPTL2, ANGPTL4, ANPEP, AP1M2, APC, APOD, APOE, AQP1, ARAP2, AREG, ARHGAP32, ARHGDIB, ASPN, ATP5IF1, B3GNT3, BAD, BAG2, BCAS1, BGN, BICC1, BMP4, BMP5, BMP7, BMPER, BMPR1A, BMPR1B, BMPR2, BNC2, BRMS1, BTG1, C1S, C3, C3AR1, CALCRL, CALD1, CAMK2A, CAMK2D, CAMP, CASP8, CAV1, CAVIN1, CBLC, CCBE1, CCDC80, CCL11, CCL21, CCL5, CCL8, CCR2, CCR3, CD163, CD24, CD2AP, CD34, CD36, CD44, CD46, CD82, CDC42, CDC50B, CDH1, CDH11, CDH13, CDH2, CDK14, CDKN1A, CDKN2A, CDS1, CEACAM1, CEACAM5, CEACAM6, CEP170, CEP295, CFP, CGN, CHAD, CHD4, CHI3L1, CHP1, CHP2, CHRDL1, CHRNA7, CIB1, CKMT1A, CLDN1, CLDN3, CLDN4, CLDN7, CLEC2B, CLEC3B, CLIC4, CLU, CMA1, CNN1, CNOT10, COG7, COL18A1, COL1A1, COL1A2, COL3A1, COL4A1, COL4A2, COL4A6, COL5A1, COL5A2, COL6A1, COL6A2, COL6A3, COL7A1, COMP, CREBBP, CRIP2, CRIPTO, CRISPLD2, CSF2RB, CSPG4, CST7, CTNNB1, CTNND1, CTSG, CTSH, CTSK, CTSL, CUL1, CX3CL1, CXADR, CXCL10, CXCL11, CXCL12, CXCL13, CXCL17, CXCL8, CXCR2, CXCR3, CXCR4, CYB561, CYBB, CYP1B1, DAG1, DCN, DDR2, DDX50, DENND5A, DENR, DESI1, DHX16, DICER1, DLC1, DLG1, DLL4, DNAJC14, DPT, DPYSL3, DSC2, DST, ECM1, ECM2, ECSCR, EDC3, EDN1, EGF, EGFL7, EGFR, EGLN2, EGLN3, EIF2AK3, EIF4E2, EIF4EBP1, ELF3, ELK3, ELOB, ELOC, EMCN, EMILIN1, EMILIN3, EMP3, ENO1, ENO2, ENO3, ENPEP, ENPP2, EP300, EPAS1, EPCAM, EPHA1, EPHA2, EPHB1, EPHB3, EPHB4, EPN3, EPS8L1, ERBB2, ERBB3, ERBIN, EREG, ERMP1, ESRP1, ETV4, EVI2A, EVPL, F11R, F3, FAM174B, FAP, FASLG, FBLN1, FBLN5, FBN1, FBN2, FBP1, FCF1, FERMT2, FGF18, FGF2, FGF9, FGFR1, FGFR2, FGFR3, FGFR4, FGL2, FHL1, FLI1, FLT1, FLT4, FMOD, FN1, FNDC3A, FOXC2, FOXO4, FRAS1, FREM1, FREM2, FST, FSTL1, FUT3, FXYD6, GALNT7, GATA4, GDF15, GDF6, GIMAP4, GIMAP6, GJA5, GLYR1, GPI, GPX1, GREM1, GRHL2, GSN, GTF2I, GZMK, HAPLN1, HAS1, HDAC3, HDAC5, HDHD3, HEG1, HGF, HIF1A, HIPK1, HIPK2, HK2, HK3, HKDC1, HLA-DPB1, HOXA5, HOXA7, HOXB13, HOXB3, HPSE, HRAS, HSD17B12, HSP90B1, HSPB1, HSPG2, HUNK, ICAM1, ID1, ID2, ID4, IFNG, IGF1, IGFBP4, IGFBP7, IL10RA, IL11, IL13RA2, IL15, IL18, IL1A, IL1B, IL1RN, IL33R, IL6, ILK, INHBA, INHBE, IRF6, ISLR, ITGA1, ITGA11, ITGA2, ITGA3, ITGA5, ITGA6, ITGA7, ITGA8, ITGA9, ITGAM, ITGB1, ITGB1BP1, ITGB2, ITGB3, ITGB4, ITGB7, ITGB8, ITM2A, JAG1, JAM2, JAM3, JCAD, JUN, KCNJ8, KDM1A, KDR, KISS1, KLK3, KRAS, KRT1, KRT14, KRT19, KRT7, LAD1, LAMA1, LAMA3, LAMA4, LAMA5, LAMB3, LAMC1, LAMC2, LEFTY1, LGALS1, LHFPL6, LIFR, LLGL2, LOX, LOXL2, LRG1, LTBP4, LUM, LY96, MAF, MAP2K1, MAP2K2, MAP2K4, MAP3K7, MAPK1, MAPK3, MAPKAPK3, MCAM, MED1, MED23, MEOX2, MET, MFAP4, MGAT5, MGP, MISP, MMP1, MMP10, MMP12, MMP13, MMP14, MMP17, MMP2, MMP24, MMP3, MMP9, MMRN2, MPDZ, MRC1, MRPS5, MS4A4A, MS4A6A, MTA1, MTBP, MTDH, MTMR14, MUC1, MYC, MYCL, MYH11, MYLK, MYO1D, MYO5C, NAA15, NAP1L3, NDNF, NDRG1, NF1, NF2, NFAT5, NFATC2, NFKB1, NID2, NME1, NME4, NOS2, NOS3, NOTCH1, NOX5, NPR1, NR3C1, NR4A1, NR4A3, NRCAM, NRP1, NRP2, NRXN1, NTRK1, NUCLEOLIN, OAS1, OCLN, OGN, OLFML2B, OVOL2, P3H1, P3H2, PALM2AKAP2, PCOLCE, PDCD10, PDCL3, PDGFA, PDGFC, PDGFRB, PDK1, PDPN, PECAM1, PFKFB1, PFKFB4, PGK1, PIK3CA, PIK3CD, PIK3CG, PIK3R1, PIK3R2, PIK3R5, PIK3R6, PITX2, PKM, PKN1, PKNOX1, PLA2G10, PLA2G2A, PLA2G2D, PLA2G3, PLAU, PLAUR, PLCG1, PLCG2, PLEKHO1, PLS1, PLXDC1, PLXNC1, PLXND1, PMP22, PNPLA6, POPDC3, POSTN, PPFIBP2, PPL, PPP1R16B, PPP2CB, PPP2R1A, PPP3R1, PRELP, PRF1, PRKCB, PRKCZ, PROK2, PROM1, PRPF38A, PRR15L, PRSS22, PRSS8, PTEN, PTGDS, PTGIS, PTGS2, PTK2, PTK2B, PTPRB, PTPRC, PTPRM, PTTG1, PTX3, PXDN, PYCARD, QKI, RAB25, RAC1, RAC2, RAF1, RAMP1, RAMP2, RB1, RBL1, RBL2, RBM47, RBPJ, RBX1, RELN, RGCC, RHOA, RNH1, ROBO4, ROCK1, ROCK2, RORA, RORB, RPS27A, RPS6KB1, RPS6KB2, RRAS, RTN4, RUNX1, RUNX1T1, S100A14, S100A7, S1PR1, SACS, SAMSN1, SAP130, SCG2, SCNN1A, SDC4, SELE, SEMA3E, SERINC5, SERPINA1, SERPINE1, SERPINF1, SERPING1, SERPINH1, SET, SETD2, SFRP2, SH2B3, SH2D3A, SH3YL1, SHB, SIRT1, SKP1, SLC12A6, SLC2A1, SLC35A3, SLC37A1, SLC44A4, SLIT2, SLPI, SMAD1, SMAD2, SMAD3, SMAD4, SMAD5, SMAD9, SMC3, SMOC1, SMURF1, SMURF2, SNAI1, SNAI2, SNAI3, SNRPF, SOD1, SORD, SOX2, SOX9, SP1, SPARC, SPARCL1, SPDEF, SPHK2, SPINK5, SPINT1, SPOCK3, SPP1, SRC, SRF, SRGN, SRPK2, SRPX2, SSTR2, ST14, STAB1, STAB2, STAT1, STAT3, SULF1, SV2B, SYK, SYNE1, TACSTD2, TAL1, TBX1, TBX4, TBXA2R, TCF20, TCF3, TEK, TF, TFDP1, TFPI2, TGFB1, TGFB2, TGFBI, TGFBR2, THBS1, THBS2, THBS4, THY1, TIE1, TIMP1, TIMP2, TIMP4, TJP3, TLK2, TLR4, TMC6, TMEM100, TMPRSS2, TMPRSS4, TNC, TNF, TNFRSF12A, TNFRSF1A, TNFSF10, TNFSF12, TNFSF13, TNN, TNS1, TNXB, TOM1L1, TPM2, TPSB2, TPSD1, TRIM39, TSPAN1, TWIST1, TWIST2, TXNIP, TYMP, UBA52, USP39, UTS2, VAMP8, VASH1, VAV2, VAV3, VCAM1, VCAN, VEGFA, VEGFB, VEGFC, VEZF1, VHL, VIM, VPS13A, VSIG4, VWA1, VWA2, WARS1, WIPF1, WNT5A, WNT5B, WWTR1, ZC3H12A, ZCCHC24, ZEB1, ZEB2, ZFPM2, ZFYVE16, ZFYVE9, ZKSCAN5, ZNF143

Column: DataSheet_2.xlsx-MET_v_PRI--MET_vs_PRI-_cut-off_padj_0_05
Caption: compared groups and the p-values adjusted for multiple testing using the Benjamini–Hochberg method (36). **Supplementary Data Sheet 2**  Click here for additional data file
Genes (82): ACTG2, AGT, AKAP12, ALOX5, ANGPTL4, APC, AQP1, C3AR1, CD163, CD44, CD46, CDK14, CDS1, CEACAM5, CEACAM6, CLDN7, CLU, COL7A1, CSPG4, CTSH, CTSL, CX3CL1, CXADR, CXCL10, DESI1, ELF3, EMILIN3, EPCAM, EPHB4, FBP1, FCF1, FGFR3, FGL2, FLT1, FNDC3A, GSN, HOXA7, ICAM1, ILK, ITGA5, ITGAM, KRT19, KRT7, MAP2K4, MGP, MMP1, MMP10, MMP12, MRC1, MS4A4A, NAA15, PIK3R2, PKNOX1, PLAU, PLAUR, PPL, PPP3R1, PTX3, RAC1, RHOA, RORA, SERPINA1, SERPING1, SET, SLC2A1, SMAD1, SMURF1, SORD, SP1, SPHK2, SPP1, SRF, SRGN, STAT1, TBX1, TFDP1, TFPI2, TNFSF10, VEGFA, VHL, VSIG4, ZC3H12A

Column: DataSheet_2.xlsx-PRI_v_PRI--PRI_vs_PRI-_all_geneset_comparison
Caption: compared groups and the p-values adjusted for multiple testing using the Benjamini–Hochberg method (36). **Supplementary Data Sheet 2**  Click here for additional data file
Genes (727): AAMP, ABI3BP, ACHE, ACTG2, ACVR1, ACVR1C, ACVRL1, ADAM15, ADAM17, ADAM28, ADAM8, ADAM9, ADAMTS1, ADAMTS12, ADAMTS8, ADAP1, ADGRA2, ADGRB1, ADGRB3, ADGRG1, ADM2, AEBP1, AGGF1, AGK, AGR2, AGRN, AGT, AHNAK, AKAP12, AKT1, AKT2, AKT3, ALB, ALDOA, ALOX5, AMH, AMMECR1L, ANG, ANGPT1, ANGPT2, ANGPTL2, ANGPTL4, ANPEP, AP1M2, APC, APOD, APOE, AQP1, ARAP2, AREG, ARHGAP32, ARHGDIB, ASPN, ATP5IF1, B3GNT3, BAD, BAG2, BCAS1, BGN, BICC1, BMP4, BMP5, BMP7, BMPER, BMPR1A, BMPR1B, BMPR2, BNC2, BRMS1, BTG1, C1S, C3, C3AR1, CALCRL, CALD1, CAMK2A, CAMK2D, CAMP, CASP8, CAV1, CAVIN1, CBLC, CC2D1B, CCBE1, CCDC80, CCL11, CCL21, CCL5, CCL8, CCR2, CCR3, CD163, CD24, CD2AP, CD34, CD36, CD44, CD46, CD82, CDC42, CDC50B, CDH1, CDH11, CDH13, CDH2, CDK14, CDKN1A, CDKN2A, CDS1, CEACAM1, CEACAM5, CEACAM6, CEP170, CEP295, CFP, CGN, CHAD, CHD4, CHI3L1, CHP1, CHP2, CHRDL1, CHRNA7, CIB1, CKMT1A, CLDN1, CLDN3, CLDN4, CLDN7, CLEC2B, CLEC3B, CLIC4, CLU, CMA1, CNN1, CNOT10, COG7, COL18A1, COL1A1, COL1A2, COL3A1, COL4A1, COL4A2, COL4A6, COL5A1, COL5A2, COL6A1, COL6A2, COL6A3, COL7A1, COMP, CREBBP, CRIP2, CRIPTO, CRISPLD2, CSF2RB, CSPG4, CST7, CTNNB1, CTNND1, CTSG, CTSH, CTSK, CTSL, CUL1, CX3CL1, CXADR, CXCL10, CXCL11, CXCL12, CXCL13, CXCL17, CXCL8, CXCR2, CXCR3, CXCR4, CYB561, CYBB, CYP1B1, DAG1, DCC, DCN, DDR2, DDX50, DENND5A, DENR, DESI1, DHX16, DICER1, DLC1, DLG1, DLL4, DNAJC14, DPT, DPYSL3, DSC2, DST, ECM1, ECM2, ECSCR, EDC3, EDN1, EGF, EGFL7, EGFR, EGLN2, EGLN3, EIF2AK3, EIF4E2, EIF4EBP1, ELF3, ELK3, ELOB, ELOC, EMCN, EMILIN1, EMILIN3, EMP3, ENO1, ENO2, ENO3, ENPEP, ENPP2, EP300, EPAS1, EPCAM, EPHA1, EPHA2, EPHB1, EPHB3, EPHB4, EPN3, EPS8L1, ERBB2, ERBB3, ERBIN, EREG, ERMP1, ESRP1, ETV4, EVI2A, EVPL, F11R, F3, FAM174B, FAP, FASLG, FBLN1, FBLN5, FBN1, FBN2, FBP1, FCF1, FERMT2, FGF18, FGF2, FGF9, FGFR1, FGFR2, FGFR3, FGFR4, FGL2, FHL1, FLI1, FLT1, FLT4, FMOD, FN1, FNDC3A, FOXC2, FOXO4, FRAS1, FREM1, FST, FSTL1, FUT3, FXYD6, GALNT7, GATA4, GDF15, GDF6, GIMAP4, GIMAP6, GJA5, GLYR1, GPATCH3, GPI, GPX1, GREM1, GRHL2, GSN, GTF2I, GZMK, HAPLN1, HAS1, HDAC3, HDAC5, HDHD3, HEG1, HGF, HIF1A, HIPK1, HIPK2, HK2, HK3, HKDC1, HLA-DPB1, HOXA5, HOXA7, HOXB13, HOXB3, HPSE, HRAS, HSD17B12, HSP90B1, HSPB1, HSPG2, HUNK, ICAM1, ID1, ID2, ID4, IFNG, IGF1, IGFBP4, IGFBP7, IL10RA, IL11, IL15, IL18, IL1A, IL1B, IL1RN, IL33R, IL6, ILK, INHBA, INHBE, IRF6, ISL1, ISLR, ITGA1, ITGA11, ITGA2, ITGA3, ITGA5, ITGA6, ITGA7, ITGA8, ITGA9, ITGAM, ITGB1, ITGB1BP1, ITGB2, ITGB3, ITGB4, ITGB7, ITGB8, ITM2A, JAG1, JAM2, JAM3, JCAD, JUN, KCNJ8, KDM1A, KDR, KISS1, KLK3, KRAS, KRT1, KRT14, KRT19, KRT7, LAD1, LAMA1, LAMA3, LAMA4, LAMA5, LAMB3, LAMC1, LAMC2, LEFTY1, LGALS1, LHFPL6, LIFR, LLGL2, LOX, LOXL2, LRG1, LTBP4, LUM, LY96, MAF, MAP2K1, MAP2K2, MAP2K4, MAP3K7, MAPK1, MAPK3, MAPKAPK3, MCAM, MED1, MED23, MEOX2, MET, MFAP4, MGAT5, MGP, MISP, MMP1, MMP10, MMP12, MMP13, MMP14, MMP17, MMP2, MMP24, MMP3, MMP9, MMRN2, MPDZ, MRC1, MRPS5, MS4A4A, MS4A6A, MTA1, MTBP, MTDH, MTMR14, MUC1, MYC, MYCL, MYH11, MYLK, MYO1D, MYO5C, NAA15, NAP1L3, NDNF, NDRG1, NF1, NF2, NFAT5, NFATC2, NFKB1, NID2, NME1, NME4, NOL7, NOS2, NOS3, NOTCH1, NOX5, NPR1, NR3C1, NR4A1, NR4A3, NRCAM, NRP1, NRP2, NRXN1, NTRK1, NUCLEOLIN, OAS1, OCLN, OGN, OLFML2B, OVOL2, P3H1, P3H2, PALM2AKAP2, PCOLCE, PDCD10, PDCL3, PDGFA, PDGFC, PDGFRB, PDK1, PDPN, PECAM1, PFKFB1, PFKFB4, PGK1, PIK3CA, PIK3CD, PIK3CG, PIK3R1, PIK3R2, PIK3R5, PIK3R6, PITX2, PKM, PKN1, PKNOX1, PLA2G10, PLA2G2A, PLA2G2D, PLA2G3, PLAU, PLAUR, PLCG1, PLCG2, PLEKHO1, PLS1, PLXDC1, PLXNC1, PLXND1, PMP22, PNPLA6, POPDC3, POSTN, PPFIBP2, PPL, PPP1R16B, PPP2CB, PPP2R1A, PPP3R1, PRELP, PRF1, PRKCB, PRKCZ, PROK2, PROM1, PRPF38A, PRR15L, PRSS22, PRSS8, PTEN, PTGDS, PTGIS, PTGS2, PTK2, PTK2B, PTPRB, PTPRC, PTPRM, PTTG1, PTX3, PXDN, PYCARD, QKI, RAB25, RAC1, RAC2, RAF1, RAMP1, RAMP2, RB1, RBL1, RBL2, RBM47, RBPJ, RBX1, RELN, RGCC, RHOA, RNH1, ROBO4, ROCK1, ROCK2, RORA, RORB, RPS27A, RPS6KB1, RPS6KB2, RRAS, RTN4, RUNX1, RUNX1T1, S100A14, S100A7, S1PR1, SACS, SAMSN1, SAP130, SCG2, SCNN1A, SDC4, SELE, SEMA3E, SERINC5, SERPINA1, SERPINE1, SERPINF1, SERPING1, SERPINH1, SET, SETD2, SFRP2, SH2B3, SH2D3A, SH3YL1, SHB, SIRT1, SKP1, SLC12A6, SLC2A1, SLC35A3, SLC37A1, SLC44A4, SLIT2, SLPI, SMAD1, SMAD2, SMAD3, SMAD4, SMAD5, SMAD9, SMC3, SMOC1, SMURF1, SMURF2, SNAI1, SNAI2, SNAI3, SNRPF, SOD1, SORD, SOX2, SOX9, SP1, SPARC, SPARCL1, SPDEF, SPHK2, SPINK5, SPINT1, SPOCK3, SPP1, SRC, SRF, SRGN, SRPK2, SRPX2, SSTR2, ST14, STAB1, STAB2, STAT1, STAT3, SULF1, SV2B, SYK, SYNE1, TACSTD2, TAL1, TBX1, TBXA2R, TCF20, TCF3, TEK, TF, TFDP1, TFPI2, TGFB1, TGFB2, TGFBI, TGFBR2, THBS1, THBS2, THBS4, THY1, TIE1, TIMP1, TIMP2, TIMP4, TJP3, TLK2, TLR4, TMC6, TMEM100, TMPRSS2, TMPRSS4, TNC, TNF, TNFRSF12A, TNFRSF1A, TNFSF10, TNFSF12, TNFSF13, TNN, TNS1, TNXB, TOM1L1, TPM2, TPSB2, TPSD1, TRIM39, TSPAN1, TWIST1, TWIST2, TXNIP, TYMP, UBA52, USP39, UTS2, VAMP8, VASH1, VAV2, VAV3, VCAM1, VCAN, VEGFA, VEGFB, VEGFC, VEZF1, VHL, VIM, VPS13A, VSIG4, VWA1, VWA2, WARS1, WIPF1, WNT5A, WNT5B, WWTR1, ZC3H12A, ZCCHC24, ZEB1, ZEB2, ZFPM2, ZFYVE16, ZFYVE9, ZKSCAN5, ZNF143

Column: DataSheet_2.xlsx-PRI_v_PRI--Unnamed_12
Caption: compared groups and the p-values adjusted for multiple testing using the Benjamini–Hochberg method (36). **Supplementary Data Sheet 2**  Click here for additional data file
Genes (22): ADGRG1, BMP4, CEACAM5, CLDN1, CLDN7, COL4A6, CSPG4, ECM1, EPCAM, EREG, ICAM1, KRT19, LAMA3, MMP1, MMP10, MS4A4A, PLA2G3, PTX3, SRPK2, SV2B, TBX1, THBS4

Column: DataSheet_6.xlsx-Supp_data_sheet_6-Minaei_et_al_Supplementary_data_sheet_6
Caption: abovementioned functions might be regulated in our dataset by activated or inhibited upstream regulators. **Supplementary Data Sheet 6**  Click here for additional data file
Genes (14): BMP6, CDH16, CSNK1E, EAF2, ETV4, IL1RN, INHBB, OSM, PTPN2, RAF1, SMAD2, TGFB2, TRPS1, YWHAH

Column: DataSheet_6.xlsx-Supp_data_sheet_6-Unnamed_13
Caption: abovementioned functions might be regulated in our dataset by activated or inhibited upstream regulators. **Supplementary Data Sheet 6**  Click here for additional data file
Genes (57): ADA, ADAM12, ADGRG3, ALOX12, ANXA5, C5, CCR9, CD4, CD40LG, CD80, CD86, CDH16, CDH17, CHUK, COMMD3-BMI1, CR2, EGF, ELK1, ELOVL3, ERBB3, EXT1, F2, GCK, HDAC8, HIC1, HSP90AA1, IL1RN, IL36A, ITGAL, KMT2A, LTB4R, MAGI3, MAP2K3, MAP3K4, MASP2, MME, NAB2, OSM, PAK3, PDGFB, PLA2R1, PRKACG, PTGS2, RAB1A, RAF1, RAP1B, RET, SEMA4D, SLC3A2, SPZ1, TGFB3, TNFSF12, TNIK, TREM2, VEGFA, WWOX, YWHAH

Column: DataSheet_6.xlsx-Supp_data_sheet_6-Unnamed_26
Caption: abovementioned functions might be regulated in our dataset by activated or inhibited upstream regulators. **Supplementary Data Sheet 6**  Click here for additional data file
Genes (11): CD36, F2, JAG1, LTB, MEOX2, RET, RIT2, TNFSF12, TRAF3IP2, TRAIP, WWP2

Column: Table_1.docx-0-GENE
Caption: the expression of the uPA system, MMPs, and ECM interactors in cSCC (summarized in **Table S1**)  Click here for additional data file
Genes (28): CHI3L1, COL3A1, COL5A2, COL7A1, FN1, IL1A, INHBA, ITGA5, ITGA6, ITGB1, LAMC2, MET, MMP1, MMP10, MMP12, MMP13, MMP2, MMP3, MMP9, NDRG1, PLAU, PLAUR, SERPINE1, SPP1, SULF1, TIMP1, TNFRSF12A, VEGFA
